Paper: PMC9886283 (part 30 of 238)
Gene lists read by software from the paper's tables and supplementary files (Rummagene). Names were converted to human gene symbols, whatever the organism studied; row order is not kept.

Column: Table1.XLSX-target_module_up_symbol-Unnamed_205
Caption: Click here for additional data file
Genes (2454): AACS AAK1 AASS ABCA5 ABCB6 ABCB7 ABCC1 ABCC10 ABCC8 ABCD2 ABCD3 ABCD4 ABCE1 ABCG2 ABHD2 ABHD4 ABHD6 ABI3BP ABRAXAS2 ACAA1 ACACA ACACB ACAD10 ACADS ACAN ACAT2 ACBD3 ACE ACLY ACOT11 ACOT13 ACOT9 ACOX3 ACP1 ACSL3 ACTL6B ACTR1A ACTR3 ACTR5 ACTR6 ACVR2A ACVRL1 ADAM10 ADAM11 ADAM22 ADAM30 ADAMDEC1 ADAMTS2 ADAMTSL3 ADAT1 ADCY3 ADD2 ADGRB2 ADGRE5 ADGRL4 ADH1A ADISSP ADM2 ADO ADORA3 ADPGK ADRB1 ADRB2 AEBP1 AFG3L2 AGA AGBL5 AGFG1 AGL AGO3 AGPAT4 AGPAT5 AGPS AGR2 AIFM1 AIMP1 AIMP2 AK4 AKAP6 AKAP7 AKAP8 AKAP9 AKR1A1 AKR1B1 AKR7A3 ALDH1A1 ALDH3B1 ALDH9A1 ALDOA ALG5 ALOX12 ALS2CL AMDHD2 AMT ANAPC5 ANGPTL2 ANGPTL4 ANGPTL7 ANK1 ANK3 ANKH ANKRA2 ANKRD1 ANKRD27 ANKRD49 ANO10 ANO2 ANP32B ANP32E ANXA10 ANXA3 AOC2 AOPEP AOX1 AP2B1 AP3D1 AP3M2 AP4E1 AP5Z1 APAF1 APBB2 APC2 APH1B APLP1 APOBR APOL6 APRT AQP3 ARFGAP3 ARFIP2 ARHGAP19 ARHGAP32 ARHGAP33 ARHGAP44 ARHGEF11 ARHGEF28 ARHGEF6 ARID5A ARID5B ARK2N ARL1 ARL2 ARL4D ARL5A ARL6IP1 ARL6IP5 ARMC9 ARMCX4 ARMH3 ARPC1A ARPC1B ARPC3 ARPC5L ARPP21 ARRB2 ART4 ASB13 ASB8 ASCC1 ASGR1 ASH1L ASH2L ASNS ASNSD1 ASPSCR1 ASTE1 ATAD2 ATAD2B ATF3 ATF4 ATF6 ATG2A ATG2B ATP10D ATP13A1 ATP13A2 ATP1A1 ATP1B3 ATP2A2 ATP5IF1 ATP5MC1 ATP5PD ATP6AP1 ATP6V0B ATP6V0E1 ATP6V0E2 ATP7A ATP8A1 ATR ATXN7 AUP1 AURKAIP1 AVPR1A AZI2 B2M B3GALT2 B3GAT1 B3GNT2 B4GAT1 BACH1 BAIAP2 BAK1 BAMBI BBS10 BCAN BCAS1 BCCIP BCKDK BCL10 BCL2 BCL2L2 BDH2 BEAN1 BECN1 BEND5 BEX4 BGN BHLHE40 BHMT2 BIRC5 BLK BLMH BLTP2 BLVRA BMERB1 BMP2 BMP4 BNIP3L BORA BRAP BRD2 BRD8 BRF2 BRIP1 BSN BTBD1 BTG3 BTN2A1 BTRC BUB1 BUB3 BUD23 C1RL C2CD2 C2CD2L C2CD3 C2orf68 C3AR1 C3orf18 CA10 CA14 CA5B CA6 CABP1 CABYR CACFD1 CACNA1I CACNG2 CACNG4 CADM1 CALD1 CALM3 CALU CAMK1G CAMKV CAMTA2 CANT1 CAPN11 CAPN15 CAPN5 CAPN6 CAPRIN1 CARD10 CARHSP1 CARM1 CASP10 CASP7 CASP9 CBFA2T2 CBL CBLL1 CBS CBX3 CBX7 CCDC121 CCDC28A CCDC57 CCDC92 CCIN CCL13 CCL2 CCNA1 CCNA2 CCNB2 CCND3 CCNF CCNG2 CCNI CCP110 CCPG1 CCRL2 CCT3 CCT7 CCT8 CD151 CD22 CD27 CD28 CD2AP CD300A CD300C CD302 CD320 CD34 CD55 CD58 CD59 CD68 CD82 CDA CDC123 CDC25A CDC37 CDC42 CDC42BPB CDC5L CDCA3 CDCA4 CDH10 CDH11 CDH13 CDH15 CDH2 CDH20 CDH22 CDH9 CDIP1 CDIPT CDK1 CDK14 CDK19 CDK3 CDK4 CDK5RAP3 CDK6 CDK7 CDKL3 CDKN1A CDKN2D CDKN3 CDT1 CDYL CEBPA CEBPD CEBPZ CELSR3 CEMIP2 CEND1 CENPM CENPN CENPQ CEP152 CEP164 CEP170B CEP192 CEP290 CEP55 CEP70 CEP83 CERK CERS6 CES2 CETN2 CETP CFAP410 CFAP69 CFLAR CGGBP1 CGRRF1 CHD5 CHEK1 CHEK2 CHL1 CHM CHMP1B CHMP7 CHPT1 CHRNA10 CHST1 CHST8 CHTOP CIAO3 CIAPIN1 CIDEC CIITA CILK1 CKAP2 CKS2 CLEC2B CLEC5A CLIC2 CLINT1 CLIP1 CLK3 CLK4 CLN6 CLPX CLSTN1 CLTA CLTCL1 CLU CMKLR1 CMPK1 CNGA1 CNIH1 CNNM2 CNNM3 CNNM4 CNOT7 CNPY3 CNTLN CNTN1 CNTNAP1 COA1 COA3 COA4 COA7 COG4 COIL COL14A1 COL16A1 COL18A1 COL21A1 COL5A3 COL8A2 COL9A1 COMMD4 COPB1 COPB2 COPZ1 COPZ2 COQ2 CORT COX17 COX5A CPLX2 CPOX CPPED1 CPQ CPSF1 CPSF4 CPSF6 CPSF7 CPVL CRABP1 CRB1 CRCP CREB3 CREG1 CREM CRHR1 CRIP1 CRLF3 CROCC CROT CRTAP CRY1 CRYBG2 CRYBG3 CRYZL1 CS CSDC2 CSE1L CSNK1E CSNK1G1 CSNK2A1 CSNK2A2 CSRNP2 CSRNP3 CSTPP1 CTAGE9 CTBP2 CTBS CTDSP1 CTF1 CTH CTNND1 CTNND2 CTPS1 CTR9 CTSD CTSH CTSV CUTC CWH43 CXCL1 CXCL12 CXCR4 CYB561 CYB5R4 CYBRD1 CYC1 CYFIP1 CYP2D6 CYP2E1 CYP2J2 CYP46A1 CYTH1 CYTIP DAGLA DAPK1 DARS1 DAXX DBF4 DBP DBR1 DCAF8 DCK DCLK2 DCN DCTD DCTN2 DCTN4 DCUN1D2 DDR1 DDR2 DDRGK1 DDX21 DDX24 DDX39A DDX43 DDX46 DDX60 DECR2 DEK DELE1 DENND5A DENND6B DET1 DGAT1 DGCR2 DGCR8 DGKI DGKQ DHDDS DHODH DHRS9 DHX15 DHX16 DHX29 DHX58 DICER1 DIPK2B DIRAS2 DKK3 DLD DLG2 DLG3 DLGAP5 DLK2 DMXL2 DNAI4 DNAI7 DNAJA1 DNAJB5 DNAJC15 DNAJC7 DNASE2 DNMT1 DNTTIP2 DOCK3 DOCK4 DPEP1 DPF1 DPM1 DRAP1 DRC4 DRC9 DSCC1 DSP DSTYK DTX2 DTX3 DTX4 DTYMK DUOX2 DUS1L DUSP3 DUSP6 DXO DYNC1H1 DYNC1LI1 DYNC2H1 DYNLRB1 DYRK1B DYRK2 DYRK3 DYRK4 E2F2 EBNA1BP2 EBP ECHS1 ECPAS EDA EDAR EDC4 EDEM1 EDIL3 EED EEF1AKMT3 EFL1 EFNA1 EFNB1 EFS EGF EGR3 EHBP1 EHF EIF1B EIF2B1 EIF2B4 EIF2B5 EIF2S2 EIF3F EIF4B EIF4G3 ELAPOR1 ELF1 ELMO1 ELOB ELOC ELOVL1 ELOVL4 ELP1 EML2 EML3 EMP3 EN1 ENAH ENDOD1 ENDOG ENO1 ENO2 ENPP1 ENTPD1 ENTPD3 ENTREP2 EOGT EPAS1 EPB41L1 EPB41L2 EPB41L5 EPHA2 EPHX2 EPM2A EPRS1 EPS8L1 ERAL1 ERAP1 ERBB3 ERC2 ERCC3 ERG28 ERGIC2 ERLIN1 ERN1 ERO1B ESR2 ESRRA ESYT1 ETHE1 ETV4 EVL EXD2 EXOSC9 EXTL1 EYA3 FAAH FABP4 FADS1 FAIM FAM111A FAM117A FAM120A FAM124B FAM131A FAM163A FAM168A FAM168B FAM222B FAM50A FANCC FANCE FANCL FAR2 FARP1 FAS FASN FASTK FBP1 FBXL14 FBXL7 FBXO11 FBXO28 FBXO38 FBXO41 FBXW2 FBXW4 FCER1A FEN1 FEZF2 FFAR3 FGFBP1 FGFR2 FGFR3 FGFR4 FHOD3 FIBP FICD FIG4 FKBP10 FKBP14 FKBP2 FKBP3 FKRP FKTN FLOT2 FLT3 FLT4 FMO3 FMO4 FMOD FNBP1 FOLR2 FOLR3 FOSB FOSL1 FOSL2 FOXA1 FOXD2 FOXJ3 FOXO3 FPGT FRS2 FRY FRYL FSD1 FUT1 FUT2 FXYD7 FZD1 FZD7 G3BP1 GAB2 GABARAPL1 GABARAPL2 GABBR1 GABRA3 GABRA4 GABRB3 GABRD GABRG2 GAD2 GADD45GIP1 GAL3ST1 GALNT1 GALNT11 GALNT14 GALT GAN GAR1 GAS1 GAS7 GATA3 GBX2 GCC2 GCK GCLM GDAP1 GDE1 GDI1 GDI2 GDPD5 GEM GET1 GFI1 GFOD1 GFPT2 GFUS GGA2 GID4 GINS1 GINS2 GINS3 GIPC1 GJA1 GJA5 GJB1 GLB1L GLI2 GLRX GLRX3 GLRX5 GLT8D1 GMCL1 GMIP GMNN GMPPA GMPS GNA15 GNAI1 GNAI3 GNB2 GNB5 GNG12 GNG13 GNG5 GNL3 GNL3L GNLY GOLGA4 GOLGA7 GOLGA8H GOLPH3 GOT1 GPAA1 GPATCH3 GPATCH8 GPC1 GPD1L GPR143 GPR157 GPR20 GPR22 GPR37L1 GPR63 GPR87 GPRASP1 GPRC5B GPSM3 GPT GPX2 GRAP GRB10 GRB14 GRB2 GRB7 GREB1L GRHL2 GRIK4 GRIN1 GRK5 GRN GSN GSPT1 GSPT2 GSS GSTM4 GSTP1 GTF2E2 GTF2F1 GTPBP2 GTPBP8 GUF1 H1-2 H2AC6 H2BC11 H2BC21 H6PD HADHA HAGH HAND2 HARS2 HAS1 HAUS4 HAX1 HBEGF HCK HDAC1 HDAC7 HECTD4 HERC5 HES2 HEXA HEXB HIC1 HIC2 HIF3A HIGD1B HILPDA HK1 HLA-DMA HLA-DRA HLCS HLTF HMGA2 HMGB1 HMGB2 HMGCR HMGCS1 HMGN3 HMMR HMOX1 HNRNPA2B1 HNRNPD HNRNPF HNRNPUL1 HOXA1 HOXA10 HOXA6 HOXB7 HOXC6 HOXC8 HP HPCAL1 HPGDS HPR HPS1 HROB HS1BP3 HSD11B2 HSD17B12 HSD17B3 HSD17B4 HSD17B6 HSD17B7 HSPA1L HSPA4 HSPA9 HSPB7 HSPB8 HSPD1 HTATIP2 HYAL1 HYOU1 IARS1 IBTK ICAM3 ICAM5 ID1 ID2 ID4 IDH2 IDO1 IDUA IER3 IER5 IFFO1 IFI44L IFITM1 IFRD1 IFT70A IFT74 IGBP1 IGFBP3 IGHMBP2 IGSF9B IKZF1 IKZF2 IL10 IL10RA IL1B IL1RAPL1 IL24 IL36R ILKAP IMPDH1 INKA2 INPP4B INPP5A INPPL1 INTS1 INTS13 INTS3 INTS7 IP6K2 IPO5 IQCK IQSEC2 IQSEC3 IRF1 IRF2 IRF6 IRF9 IRS2 IRX4 ISCU ISG15 ISG20 IST1 ISYNA1 ITGA1 ITGA10 ITGA4 ITGB5 ITPKA IVD IVL JADE1 JADE2 JCAD JCHAIN JHY JMJD4 JMJD6 JPT1 JUP KALRN KARS1 KATNB1 KATNBL1 KATNIP KCMF1 KCNAB2 KCNAB3 KCNB1 KCNC1 KCNC4 KCND3 KCNIP2 KCNJ4 KCNJ6 KCNJ9 KCNK1 KCNK12 KCNK15 KCNK2 KCNMB2 KCNQ1 KCTD13 KCTD15 KCTD20 KCTD5 KDELR2 KDM2A KDM4C KDM4D KDM5A KDM7A KDR KDSR KEAP1 KERA KHDRBS1 KHDRBS2 KIAA0319 KIAA0513 KIAA0753 KIDINS220 KIF14 KIF23 KIF2C KIFC1 KIN KIT KL KLF11 KLF12 KLF8 KLF9 KLHDC2 KLHL21 KLHL23 KLHL9 KLK1 KNOP1 KPNA4 KREMEN2 KRI1 KRT10 KRT16 KRT17 KRT31 KRT32 KRT76 KRT9 L2HGDH LAD1 LAGE3 LAIR1 LAMA5 LAMC1 LAMTOR3 LANCL1 LAPTM5 LARP4 LARP6 LARS2 LATS1 LBR LCMT2 LCN2 LCOR LDAF1 LDLR LEP LEPR LGALS8 LGR4 LHCGR LILRB1 LIMA1 LIMK2 LIN37 LIN7B LIPA LLGL1 LMAN2 LMF1 LMTK2 LONRF3 LPAR2 LPIN1 LRCH4 LRFN3 LRP10 LRP12 LRRC1 LRRC32 LRRC42 LRRK1 LSM12 LSM3 LSM4 LSM6 LSM7 LUZP2 LY6G5C LY6G6C LY6H LYN LYPD3 LYPLA1 LYRM1 LYRM4 LZTR1 M6PR MAD1L1 MAD2L1 MAD2L1BP MAFG MAG MAGED2 MAGEF1 MAGOH MAGOHB MAGT1 MAK MAL MALL MAMLD1 MAN1A1 MAN2A1 MAN2A2 MAN2B2 MAN2C1 MAOA MAOB MAP1LC3B MAP1S MAP2K5 MAP2K7 MAP3K11 MAP4 MAP4K2 MAP4K4 MAP7 MAPK1 MAPK10 MAPK3 MAPK7 MAPK8 MAPK8IP2 MARCKS MARCKSL1 MARK3 MAST1 MAST2 MAU2 MBD1 MBNL2 MC4R MCAT MCFD2 MCOLN1 MCOLN3 MCUR1 MDN1 ME2 MEAK7 MECP2 MED25 MEF2C MEGF8 MEIS2 MELK METTL13 METTL16 MEX3D MFAP1 MFN2 MFSD1 MFSD6 MICA MICALL1 MILR1 MINDY1 MINPP1 MIS18A MITF MKNK1 MLANA MLXIP MMP1 MMP14 MMP27 MMRN2 MOBP MOK MORF4L2 MOSPD1 MPI MPRIP MPZ MRE11 MRM1 MRPL17 MRPL2 MRPL23 MRPL3 MRPL33 MRPL42 MRPS11 MRPS16 MRPS30 MRPS35 MRPS7 MRTO4 MS4A2 MSH2 MSH3 MSL1 MSR1 MSRA MSRB2 MT3 MTCH1 MTF2 MTHFD2L MTO1 MTOR MTREX MTRF1 MTSS2 MTX2 MXD1 MXD4 MXRA5 MXRA7 MYBL1 MYCBP MYCL MYD88 MYF5 MYH11 MYL6 MYL9 MYLK MYO10 MYO15B MYO16 MYO19 MYO1B MYO1C MYO9B MZF1 N4BP2L2 N4BP3 NAAA NAB2 NACC2 NAGPA NALF1 NALF2 NBEA NCAM1 NCAPD2 NCAPG NCBP2 NCDN NCF4 NCKIPSD NCLN NCOA3 NCOA4 NCOA6 NCR3 NDEL1 NDRG3 NDUFAB1 NDUFB1 NDUFB11 NDUFB4 NECAB2 NEK11 NEMP1 NEO1 NET1 NEU1 NEU3 NEURL1 NEUROD2 NFATC3 NFATC4 NFIC NFIL3 NFKB1 NFKBIB NFKBIE NFKBIL1 NFRKB NIBAN1 NIP7 NIPA2 NIPSNAP1 NKAPD1 NKRF NKX3-1 NLGN1 NLGN3 NMB NME3 NME4 NME5 NME7 NMI NMT1 NNT NOL6 NOL8 NOLC1 NONO NOTCH1 NOTCH3 NPAS2 NPC1 NPLOC4 NPR3 NPY NPY1R NR2E1 NR2F2 NR3C1 NRBF2 NRDC NRIP1 NRN1 NRSN2 NRXN2 NRXN3 NSA2 NSD3 NSF NSL1 NSMF NT5C2 NT5DC3 NTF3 NTHL1 NTRK2 NTSR2 NUCKS1 NUCLEOLIN NUDC NUP153 NUP205 NUP58 NUP62 NUSAP1 NXPH3 OARD1 OAS2 OAS3 OAT OGG1 OLA1 OMG OPCML OPLAH OR10H3 OR12D3 ORAI2 ORC2 ORC6 OSBPL8 OSGIN2 OSR2 OTUD3 OTUD4 P2RX1 P4HA2 P4HTM PA2G4 PACC1 PACS1 PACSIN2 PAFAH2 PAICS PAIP2B PAK1 PANK3 PAQR6 PARD3 PARD6A PARM1 PARP11 PAX3 PAX5 PBK PBX1 PBX2 PBXIP1 PCBD1 PCCB PCDH12 PCDH7 PCDHB6 PCNX1 PCSK1N PCSK7 PCTP PCYOX1L PDCD1LG2 PDCD4 PDE10A PDE1B PDE5A PDE6B PDGFRB PDGFRL PDHX PDIA2 PDIA5 PDK1 PDK2 PDK4 PDPR PDSS1 PDYN PDZD7 PEBP1 PEF1 PEMT PEPD PER1 PEX1 PEX12 PEX26 PEX5L PFAS PFDN6 PFKL PGD PGGHG PGLYRP4 PGPEP1 PGRMC1 PHACTR2 PHF2 PHF21A PHF3 PHGDH PHKA1 PHKB PHKG1 PHKG2 PHLDB1 PHLPP2 PHTF1 PHYHIP PI4KA PID1 PIDD1 PIGB PIGH PIGN PIGZ PIK3C2B PIK3C3 PIK3R5 PILRA PIM1 PIN4 PIP4K2B PIP5K1C PITPNA PITRM1 PJA1 PKIG PKM PKN2 PLA2G3 PLA2G4A PLA2G4C PLA2G7 PLA2R1 PLAC8 PLCB3 PLCH1 PLCL1 PLD1 PLEK2 PLEKHA6 PLEKHF2 PLEKHG6 PLK1 PLK4 PLPPR4 PLS1 PLVAP PLXNB3 PMEL PMF1 PMPCA PNKP PNMA8A PNMT PNO1 PNRC1 POFUT2 POLA1 POLD1 POLD2 POLD4 POLDIP2 POLE2 POLE3 POLR2D POLR2F POLR2H POLR2K POLR2L POLR3K POM121 POP4 POP5 POR POSTN POU2AF1 POU3F1 POU3F2 POU3F3 POU6F1 PPA1 PPA2 PPFIA2 PPFIA3 PPIA PPIF PPL PPP1CA PPP1CC PPP1R10 PPP1R13B PPP1R15A PPP1R26 PPP1R8 PPP2R1A PPP2R2A PPP2R5B PPP4R2 PPP5C PRCC PRDM10 PRDM2 PRELID3A PRELP PRICKLE3 PRKAB2 PRKACA PRKAG1 PRKCD PRKCI PRKCQ PRKX PRMT7 PROS1 PROSER1 PROX1 PRPF19 PRPF3 PRPF31 PRPS2 PRR15L PRSS16 PRSS23 PRSS8 PSAP PSAT1 PSMA3 PSMA5 PSMA6 PSMB9 PSMD10 PSMD3 PSMD5 PSMD8 PSMD9 PSME2 PSME3IP1 PSMF1 PSMG1 PTBP1 PTCD2 PTCH2 PTDSS1 PTGER4 PTGES3 PTGFR PTGIR PTK2B PTK6 PTMA PTN PTOV1 PTP4A2 PTPN12 PTPN13 PTPN2 PTPN7 PTPRF PTPRH PTPRU PUM3 PURA PUS7 PWP2 PXMP4 PYCR1 PYGL RAB11B RAB11FIP1 RAB11FIP2 RAB1B RAB20 RAB27A RAB2A RAB33B RAB36 RAB38 RAB40C RAB4A RAB4B RAB6B RABIF RACGAP1 RAD54B RADX RAE1 RALA RALGAPB RALGDS RALY RANGAP1 RAP1GDS1 RAPGEF4 RARG RARS1 RASA1 RASA2 RASA3 RASGRF1 RASGRP1 RASGRP3 RASL10A RASL11B RASSF4 RBBP4 RBBP6 RBBP7 RBFOX1 RBKS RBL2 RBM15 RBM15B RBM25 RBM28 RBM34 RBM48 RBM6 RBM8A RBMS2 RBPMS RCAN1 RCBTB2 RCC1 RCHY1 RCN1 RCN2 RCN3 RCOR1 RDH11 REEP5 REL RELB RENBP RFC2 RFC3 RFC5 RFK RFNG RFPL2 RFX3 RGS1 RGS10 RGS11 RGS16 RGS19 RHBDD3 RHBDF2 RHEB RIC3 RIN2 RIPK1 RLIG1 RMC1 RMDN3 RMND5B RNASE6 RNASEH1 RNASEH2A RNASEL RNF10 RNF114 RNF115 RNF122 RNF170 RNF19A RNF25 RNF4 RNF40 RNF6 ROBO3 ROBO4 ROGDI RORC RPA1 RPIA RPL11 RPL12 RPL13A RPL14 RPL17 RPL22 RPL23A RPL26L1 RPL27A RPL30 RPL31 RPL34 RPL35A RPL36 RPL36AL RPL37 RPL37A RPL41 RPL5 RPL7 RPL7A RPL8 RPLP0 RPP14 RPP30 RPP38 RPS14 RPS23 RPS27 RPS27L RPS3A RPS4X RPS6KA1 RPS6KC1 RPSA RPUSD2 RRAGB RREB1 RRP1B RRP8 RSPH14 RSRC1 RSU1 RTCA RTF1 RTRAF RUFY1 RUNDC3B RUNX3 RUVBL1 RWDD1 RWDD2B RXYLT1 RYBP RYR2 RYR3 S100A13 S100A2 S100A3 S1PR5 SAC3D1 SACS SALL2 SAMM50 SAP30 SASH3 SATB1 SBNO1 SCAMP2 SCAMP5 SCARB2 SCARF1 SCD SCFD1 SCG3 SCML1 SCML2 SCN8A SCNN1A SCP2 SCRIB SCRN3 SCYL2 SDC4 SDF2 SDHD SEC11A SEC24D SEC61A1 SEL1L SEL1L3 SELENOW SEMA3B SEMA4C SERGEF SERPINB13 SERPINB5 SERPINB8 SERPINE2 SERPINF1 SET SETD4 SETD5 SEZ6L SF3A3 SF3B2 SF3B3 SFN SFSWAP SGCB SGK2 SGMS1 SGSH SH2B3 SH2D3A SH3BGR SH3BGRL3 SH3BP1 SH3GLB2 SH3PXD2A SHC1 SHFL SHISAL1 SHLD2 SHMT2 SHQ1 SIDT1 SIK1 SIL1 SIM1 SINHCAF SIPA1L1 SIRT3 SIRT4 SIX1 SKAP1 SKIC2 SKP2 SLBP SLC11A1 SLC11A2 SLC12A4 SLC12A5 SLC12A7 SLC12A9 SLC14A1 SLC14A2 SLC15A3 SLC16A10 SLC16A3 SLC16A4 SLC1A4 SLC1A5 SLC20A1 SLC22A5 SLC23A2 SLC24A2 SLC25A11 SLC25A16 SLC25A20 SLC25A28 SLC25A32 SLC25A37 SLC25A44 SLC25A5 SLC26A6 SLC27A6 SLC2A6 SLC2A8 SLC35A1 SLC35A3 SLC35B1 SLC35E2B SLC37A1 SLC37A4 SLC38A7 SLC39A1 SLC39A8 SLC49A3 SLC50A1 SLC5A6 SLC67A1 SLC6A1 SLC6A11 SLC6A13 SLC6A8 SLC6A9 SLC7A1 SLC7A10 SLC7A4 SLC8A2 SLC8B1 SLC9A1 SLC9A7 SLFN12 SLIRP SLK SMAD1 SMAD2 SMAD3 SMAD9 SMARCA2 SMARCA5 SMARCB1 SMARCD2 SMARCE1 SMC4 SMC6 SMCHD1 SMIM7 SMNDC1 SMOX SMPX SMTN SMUG1 SMURF2 SNAI2 SNAP25 SNAP29 SNAPC1 SNF8 SNRNP25 SNRNP40 SNRNP70 SNRPB SNRPC SNRPD1 SNRPD3 SNRPF SNRPG SNU13 SNUPN SNX16 SOAT1 SOCS1 SOCS7 SORCS3 SORD SORT1 SOS1 SOX18 SOX2 SOX4 SP110 SP3 SPA17 SPAG4 SPAG5 SPAG9 SPATA20 SPATS2L SPC25 SPCS3 SPDEF SPG11 SPI1 SPINT1 SPOP SPP1 SPRED2 SPSB1 SPTBN1 SPTLC1 SQOR SRC SREBF1 SREBF2 SREK1IP1 SRM SRP72 SRPK2 SRPK3 SRPRA SRPRB SRPX SRPX2 SRRD SRRM1 SRSF10 SRSF11 SRSF3 SRSF7 SSBP1 SSBP2 SSH3 SSNA1 SSPN SSR1 SSX7 ST18 ST3GAL1 ST3GAL2 ST3GAL5 ST6GALNAC2 STAG2 STAM2 STAMBP STAT2 STAT5B STEEP1 STIM1 STIMATE STIP1 STK10 STK4 STRAP STRN4 STT3A STUM STX8 STXBP1 STXBP5L STXBP6 SUCLA2 SUCLG2 SULT1A1 SULT2B1 SUMO1 SUPT16H SUPT7L SUPV3L1 SURF2 SUV39H2 SV2A SYF2 SYK SYN1 SYNCRIP SYNDIG1 SYNE3 SYNGR3 SYNJ1 SYT17 SYT5 SZT2 TAB2 TADA3 TAF10 TAF4 TAF4B TAF5L TAGLN2 TALDO1 TANC2 TANK TAOK2 TAP1 TARBP1 TASOR TASOR2 TBC1D22A TBC1D4 TBC1D5 TBC1D8B TBC1D9B TBCC TBCD TBL1X TBPL1 TBX2 TBX21 TBX5 TCEA2 TCEAL2 TCEAL4 TCERG1 TCF3 TCF7 TCFL5 TCIM TCIRG1 TCN1 TCP11L1 TCTN1 TDG TDP1 TDRKH TEAD4 TECPR2 TECR TEF TEKT2 TEP1 TERF1 TERF2IP TERT TESK1 TESK2 TEX261 TF TFAM TFAP2A TFAP4 TFB2M TFE3 TFG TFIP11 TFPI TGDS TGFB3 TGOLN2 THBD THBS1 THBS3 THEMIS2 THG1L THNSL2 THRA TIAM1 TIMM13 TIMM50 TIMM8A TIPIN TLE2 TLK1 TLR3 TLR4 TM6SF1 TMBIM4 TMCC2 TMCO6 TMED1 TMED5 TMEM100 TMEM106C TMEM109 TMEM120B TMEM126B TMEM135 TMEM140 TMEM147 TMEM164 TMEM177 TMEM204 TMEM214 TMEM230 TMEM33 TMEM35A TMEM41B TMEM50A TMEM62 TMOD2 TMX2 TNFAIP2 TNFRSF10B TNFRSF10D TNFRSF14 TNFRSF4 TNFSF8 TNKS TNKS2 TNNI2 TNNT3 TNS4 TOM1L1 TOM1L2 TOMM34 TOP1 TOP2A TOR3A TP53AIP1 TP53BP2 TP53I11 TP73 TPCN1 TPD52L2 TPK1 TPR TPRKB TPSAB1 TPX2 TRA2B TRAF6 TRAK1 TRAK2 TRANK1 TRAPPC4 TRAPPC6A TRDMT1 TREX2 TRIAP1 TRIM13 TRIM15 TRIM23 TRIM28 TRIM32 TRIM36 TRIM38 TRIO TRIP11 TRIP12 TRIP13 TRMO TRMT13 TRO TRPC6 TRPM1 TSC1 TSC2 TSEN2 TSGA10 TSKS TSLIG3A TSNAX TSNAXIP1 TSPAN6 TSPYL1 TSPYL5 TSR1 TSSC4 TTC13 TTC19 TTC39A TTC4 TUBA8 TUBB TUBB3 TUBB6 TUBGCP4 TUBGCP5 TUFT1 TUG1 TULP3 TUSC2 TUT7 TXNL4A TXNRD1 TYW2 U2AF1 UAP1 UBA2 UBE2B UBE2C UBE2D2 UBE2Q1 UBE2S UBE2W UBE3A UBFD1 UBQLN2 UBR2 UBR7 UBXN1 UBXN4 UBXN6 UFM1 UGP2 ULK1 UNC13A UNC50 UPF3A URM1 USP1 USP11 USP13 USP2 USP21 USP36 USP6NL USP7 UTP18 UTP25 UVRAG VAC14 VAMP3 VANGL1 VAPB VARS1 VASH1 VAT1 VBP1 VCAM1 VCL VDAC2 VGLL3 VLDLR VPS11 VPS13B VPS26A VPS33A VPS41 VPS4A VPS72 VPS9D1 VRK1 VSIG10 VSIG4 VWA5A WAPL WARS1 WASF3 WASHC4 WASL WBP1L WBP2 WDR1 WDR12 WDR3 WDR44 WDR46 WDR55 WDR59 WEE1 WFS1 WHR1 WIF1 WNK1 WRAP73 WSB1 WWTR1 XPO1 XPO4 XRCC5 YAF2 YAP1 YARS1 YIPF3 YIPF4 YOD1 YPEL5 YRDC YTHDF1 YTHDF2 YY1 ZBBX ZBED2 ZBP1 ZBTB16 ZBTB22 ZBTB33 ZBTB6 ZC3H11A ZC3H12A ZC3H15 ZCCHC10 ZCCHC14 ZCCHC2 ZDHHC18 ZDHHC6 ZER1 ZFHX3 ZFP2 ZFP64 ZFP69B ZKSCAN4 ZMAT3 ZMAT4 ZMYM2 ZNF112 ZNF117 ZNF124 ZNF132 ZNF134 ZNF136 ZNF142 ZNF143 ZNF165 ZNF211 ZNF212 ZNF217 ZNF222 ZNF225 ZNF235 ZNF253 ZNF254 ZNF263 ZNF268 ZNF277 ZNF280D ZNF318 ZNF324 ZNF329 ZNF343 ZNF365 ZNF408 ZNF415 ZNF446 ZNF460 ZNF468 ZNF484 ZNF500 ZNF506 ZNF512B ZNF532 ZNF550 ZNF557 ZNF562 ZNF574 ZNF586 ZNF589 ZNF609 ZNF623 ZNF667 ZNF671 ZNF672 ZNF696 ZNF75D ZNF79 ZNF83 ZNF862 ZNHIT3 ZPR1 ZSCAN31 ZSWIM8 ZWILCH ZXDC
